Paper: PMC11596949
Gene lists read by software from the paper's tables and supplementary files (Rummagene). Names were converted to human gene symbols, whatever the organism studied; row order is not kept.

Column: medi-103-e40529-s002.xlsx-DG-targets-gene_name
Genes (51): ADH1C, ADRA1A, ADRA1B, ADRA2A, ADRA2B, ADRB1, ADRB2, AKR1B1, BAX, BCL2, CASP3, CASP8, CASP9, CHRM1, CHRM2, CHRM3, CHRM4, CHRNA2, CTRB1, DRD1, GABRA1, GABRA2, GABRA3, GABRA5, HSP90AB1, HTR2A, JUN, KCNH2, LTA4H, MAOA, MAOB, MAP2, NCOA1, NCOA2, NOS3, NR3C2, OPRM1, PDE3A, PGR, PIK3CG, PLAU, PON1, PRKCA, PTGS1, PTGS2, RXRA, SCN5A, SLC6A2, SLC6A3, SLC6A4, TGFB1

Column: medi-103-e40529-s002.xlsx-GZ-targets-gene_name
Genes (46): ADRA1A, ADRA1B, ADRB2, AKR1B1, APOB, BAX, BCL2, CALM1, CASP3, CASP8, CASP9, CAT, CHRM1, CHRM2, CHRM3, CHRM4, CHRNA2, DGAT2, DRD1, ESR1, GABRA1, GABRA2, GABRA3, GABRA5, HAS2, HSP90AB1, HTR2A, ICAM1, KCNH2, MAP2, MTTP, NCOA2, NR3C2, OPRM1, PDE3A, PGR, PIK3CG, PON1, PRKCA, PTGS1, PTGS2, RELA, RXRA, SCN5A, SLC6A4, TGFB1

Column: medi-103-e40529-s002.xlsx-XX-targets-gene_name
Genes (105): ACACA, ACADM, ACHE, ACLY, ACOX1, ADRA1B, ADRA1D, ADRB2, AHR, AHSA1, AKR1C3, AKT1, ALOX5, AR, AUH, BAX, BCL2, CA2, CACNA1S, CALM1, CASP3, CCNA2, CCND1, CDK1, CDK2, CHRM1, CHRM2, CHRM3, CHRM4, CHRM5, CYP1A1, CYP1A2, CYP1B1, CYP2B6, CYP3A4, DECR1, DIO1, DPP4, DRD1, ECE1, ECI1, EHHADH, ESR1, ESR2, F10, F7, FASN, G6PD, GABRA1, GABRA2, GSTM1, GSTM2, GSTP1, HADHB, HAS2, HMOX1, HSP90AB1, HTR2A, HTR3A, ICAM1, IKBKB, IL10, INSR, JUN, KCNH2, KCNMA1, KDR, MAPK8, MMP1, NCOA1, NCOA2, NOS2, NOS3, NOX1, NOX3, NR1I2, NR1I3, OPRD1, OPRM1, PDE10A, PDE3A, PGR, PIK3CG, PIM1, PPARG, PPP3CA, PRSS1, PSMD3, PTGS1, PTGS2, RELA, RXRA, SCN5A, SELE, SLC2A4, SLC6A2, SLC6A4, SLPI, SREBF1, STAT1, TNF, TOP2A, UGT1A1, VCAM1, XDH

Column: medi-103-e40529-s002.xlsx-BS-targets-gene_name
Genes (86): ACHE, ADRA1A, ADRA1B, ADRB2, AHR, AHSA1, AKR1C3, AKT1, ALOX5, AR, BAX, BCL2, CALM1, CASP3, CASP8, CASP9, CAT, CD14, CDK1, CHRM1, CHRM2, CHRM3, CHRM4, CHRNA2, CYP1A1, CYP1A2, CYP1B1, CYP3A4, DIO1, DPP4, DRD1, ESR1, F7, GABRA1, GABRA2, GABRA3, GABRA5, GSTM1, GSTM2, GSTP1, HAS2, HMOX1, HSP90AB1, HTR2A, ICAM1, IKBKB, IL6, INSR, JUN, KCNH2, LBP, MAP2, MAPK8, MMP1, NCOA2, NOS2, NOS3, NR1I2, NR1I3, NR3C2, OPRM1, PDE3A, PGR, PIK3CG, PON1, PPARG, PPP3CA, PRKCA, PRSS1, PSMD3, PTGS1, PTGS2, RELA, RXRA, SCN5A, SELE, SLC2A4, SLC6A2, SLC6A4, SLPI, STAT1, TGFB1, TNF, TOP2A, VCAM1, XDH

Column: medi-103-e40529-s002.xlsx-DZ-targets-gene_name
Genes (199): ABCG2, ACACA, ACHE, ACP3, ADH1C, ADRA1A, ADRA1B, ADRA1D, ADRA2A, ADRA2B, ADRA2C, ADRB1, ADRB2, AHR, AHSA1, AKR1B1, AKT1, ALB, ALOX5, AR, BAX, BCL2, BCL2L1, BIRC5, CA2, CACNA1S, CALM1, CASP3, CASP7, CASP8, CASP9, CAT, CAV1, CCL2, CCNB1, CCND1, CD40LG, CDC37, CDK1, CDKN1A, CDKN2A, CHEK2, CHRM1, CHRM2, CHRM3, CHRM4, CHRM5, CHRNA2, CHUK, CLDN4, COL1A1, COL3A1, CRP, CTNNB1, CTRB1, CTSD, CXCL10, CXCL11, CXCL2, CXCL8, CYP1A1, CYP1A2, CYP1B1, CYP2B6, CYP3A4, DCAF5, DIO1, DPP4, DRD1, DRD2, DRD4, DRD5, DUOX2, E2F1, E2F2, EGF, EGFR, EIF6, ELK1, ERBB2, ERBB3, ESR1, F10, F3, F7, FASN, FOS, GABRA1, GABRA2, GABRA3, GABRA5, GJA1, GSTM1, GSTM2, GSTP1, HAS2, HIF1A, HK2, HMOX1, HSF1, HSP90AB1, HSPA5, HSPB1, HTR2A, HTR2C, HTR3A, ICAM1, IFNG, IGF2, IGFBP3, IL10, IL1A, IL1B, IL2, IL6, INSR, IRF1, JUN, KCNH2, KDR, KLF7, LTA4H, MAOA, MAOB, MAP2, MAPK1, MGAM, MMP1, MMP10, MMP2, MMP3, MMP9, MPO, MYC, NCF1, NCOA1, NCOA2, NFE2L2, NFKBIA, NKX3-1, NOS2, NOS3, NPEPPS, NQO1, NR1I2, NR1I3, NR3C2, ODC1, OPRD1, OPRM1, PARP1, PCOLCE, PDE10A, PDE3A, PGR, PIK3CG, PLAT, PLAU, PON1, POR, PPARA, PPARD, PPARG, PRKCA, PRKCB, PRSS1, PSMD3, PTEN, PTGER3, PTGS1, PTGS2, RAF1, RASA1, RASSF1, RB1, RELA, RUNX1T1, RUNX2, RXRA, SCN5A, SELE, SERPINE1, SLC2A4, SLC6A2, SLC6A3, SLC6A4, SOD1, SPP1, STAT1, SULT1E1, TGFB1, THBD, TNF, TOP1, TOP2A, TP53, VCAM1, VEGFA, XDH

Column: medi-103-e40529-s002.xlsx-GC-targets-Unnamed_3
Genes (225): ABAT, ABCC1, ABCG2, ACACA, ACHE, ACP3, ADIPOQ, ADRA1A, ADRA1B, ADRA1D, ADRB1, ADRB2, AHR, AHSA1, AKR1B1, AKR1C1, AKR1C3, AKT1, ALOX5, APOB, AR, ATP5F1B, BACE1, BAD, BAX, BCL2, BCL2L1, BIRC5, CA2, CALM1, CASP3, CASP8, CASP9, CAT, CAV1, CCL2, CCNA2, CCNB1, CCND1, CD40LG, CDK1, CDK2, CDK4, CDKN1A, CDKN2A, CES1, CHEK1, CHEK2, CHRM1, CHRM2, CHRM3, CHRM4, CHRM5, CHUK, CLDN4, COL1A1, COL3A1, CRP, CTSD, CXCL10, CXCL11, CXCL2, CXCL8, CYP19A1, CYP1A1, CYP1A2, CYP1B1, CYP3A4, DCAF5, DIO1, DPP4, DRD1, DUOX2, E2F1, E2F2, EGF, EGFR, EIF6, ELK1, ERBB2, ERBB3, ESR1, ESR2, F10, F3, F7, FASN, FOS, FOSL2, GABRA1, GABRA2, GJA1, GOT1, GRIA2, GSK3B, GSR, GSTM1, GSTM2, GSTP1, HAS2, HIF1A, HK2, HMGCR, HMOX1, HSD3B1, HSD3B2, HSF1, HSP90AB1, HSPA5, HSPB1, HTR2A, HTR3A, ICAM1, IFNG, IGF2, IGFBP3, IKBKB, IL10, IL1A, IL1B, IL2, IL4, IL6, INSR, IRF1, JUN, KCNH2, KCNMA1, KDR, LDLR, LTA4H, MAOB, MAPK1, MAPK10, MAPK14, MAPK3, MAPK8, MGAM, MMP1, MMP2, MMP3, MMP9, MPO, MT-ND6, MTTP, MYC, NCF1, NCOA1, NCOA2, NFE2L2, NFKBIA, NKX3-1, NOS2, NOS3, NPEPPS, NQO1, NR1I2, NR1I3, NR3C2, ODC1, OLR1, OPRD1, OPRM1, PARP1, PCOLCE, PDE3A, PGR, PIK3CG, PIM1, PKIA, PLAT, PLAU, PLB1, PON1, POR, PPARA, PPARD, PPARG, PPP3CA, PRKCA, PRKCB, PRSS1, PSMD3, PTEN, PTGER3, PTGS1, PTGS2, PTPN1, PYGM, RAF1, RASA1, RASSF1, RB1, RELA, RUNX1T1, RUNX2, RXRA, RXRB, SCN5A, SELE, SERPINE1, SIRT1, SLC2A4, SLC6A2, SLC6A3, SLC6A4, SLPI, SOAT1, SOAT2, SOD1, SPP1, SREBF1, STAT1, STAT3, SULT1E1, TGFB1, THBD, TNF, TOP1, TOP2A, TP53, UGT1A1, VCAM1, VEGFA, XDH

Column: medi-103-e40529-s002.xlsx-final_targets-PGR; medi-103-e40529-s003.xlsx-TCMSP_1-PGR
Genes (262): ABAT, ABCC1, ABCG2, ACACA, ACADM, ACHE, ACLY, ACOX1, ACP3, ADH1C, ADIPOQ, ADRA1A, ADRA1B, ADRA1D, ADRA2A, ADRA2B, ADRA2C, ADRB1, ADRB2, AHR, AHSA1, AKR1B1, AKR1C1, AKR1C3, AKT1, ALB, ALOX5, APOB, AR, ATP5F1B, AUH, BACE1, BAD, BAX, BCL2, BCL2L1, BIRC5, CA2, CACNA1S, CALM1, CASP3, CASP7, CASP8, CASP9, CAT, CAV1, CCL2, CCNA2, CCNB1, CCND1, CD14, CD40LG, CDC37, CDK1, CDK2, CDK4, CDKN1A, CDKN2A, CES1, CHEK1, CHEK2, CHRM1, CHRM2, CHRM3, CHRM4, CHRM5, CHRNA2, CHUK, CLDN4, COL1A1, COL3A1, CRP, CTNNB1, CTRB1, CTSD, CXCL10, CXCL11, CXCL2, CXCL8, CYP19A1, CYP1A1, CYP1A2, CYP1B1, CYP2B6, CYP3A4, DCAF5, DECR1, DGAT2, DIO1, DPP4, DRD1, DRD2, DRD4, DRD5, DUOX2, E2F1, E2F2, ECE1, ECI1, EGF, EGFR, EHHADH, EIF6, ELK1, ERBB2, ERBB3, ESR1, ESR2, F10, F3, F7, FASN, FOS, FOSL2, G6PD, GABRA1, GABRA2, GABRA3, GABRA5, GJA1, GOT1, GRIA2, GSK3B, GSR, GSTM1, GSTM2, GSTP1, HADHB, HAS2, HIF1A, HK2, HMGCR, HMOX1, HSD3B1, HSD3B2, HSF1, HSP90AB1, HSPA5, HSPB1, HTR2A, HTR2C, HTR3A, ICAM1, IFNG, IGF2, IGFBP3, IKBKB, IL10, IL1A, IL1B, IL2, IL4, IL6, INSR, IRF1, JUN, KCNH2, KCNMA1, KDR, KLF7, LBP, LDLR, LTA4H, MAOA, MAOB, MAP2, MAPK1, MAPK10, MAPK14, MAPK3, MAPK8, MGAM, MMP1, MMP10, MMP2, MMP3, MMP9, MPO, MT-ND6, MTTP, MYC, NCF1, NCOA1, NCOA2, NFE2L2, NFKBIA, NKX3-1, NOS2, NOS3, NOX1, NOX3, NPEPPS, NQO1, NR1I2, NR1I3, NR3C2, ODC1, OLR1, OPRD1, OPRM1, PARP1, PCOLCE, PDE10A, PDE3A, PIK3CG, PIM1, PKIA, PLAT, PLAU, PLB1, PON1, POR, PPARA, PPARD, PPARG, PPP3CA, PRKCA, PRKCB, PRSS1, PSMD3, PTEN, PTGER3, PTGS1, PTGS2, PTPN1, PYGM, RAF1, RASA1, RASSF1, RB1, RELA, RUNX1T1, RUNX2, RXRA, RXRB, SCN5A, SELE, SERPINE1, SIRT1, SLC2A4, SLC6A2, SLC6A3, SLC6A4, SLPI, SOAT1, SOAT2, SOD1, SPP1, SREBF1, STAT1, STAT3, SULT1E1, TGFB1, THBD, TNF, TOP1, TOP2A, TP53, UGT1A1, VCAM1, VEGFA, XDH

Column: medi-103-e40529-s003.xlsx-TCMSP-Gene_Symbol
Genes (263): ABAT, ABCC1, ABCG2, ACACA, ACADM, ACHE, ACLY, ACOX1, ACP3, ADH1C, ADIPOQ, ADRA1A, ADRA1B, ADRA1D, ADRA2A, ADRA2B, ADRA2C, ADRB1, ADRB2, AHR, AHSA1, AKR1B1, AKR1C1, AKR1C3, AKT1, ALB, ALOX5, APOB, AR, ATP5F1B, AUH, BACE1, BAD, BAX, BCL2, BCL2L1, BIRC5, CA2, CACNA1S, CALM1, CASP3, CASP7, CASP8, CASP9, CAT, CAV1, CCL2, CCNA2, CCNB1, CCND1, CD14, CD40LG, CDC37, CDK1, CDK2, CDK4, CDKN1A, CDKN2A, CES1, CHEK1, CHEK2, CHRM1, CHRM2, CHRM3, CHRM4, CHRM5, CHRNA2, CHUK, CLDN4, COL1A1, COL3A1, CRP, CTNNB1, CTRB1, CTSD, CXCL10, CXCL11, CXCL2, CXCL8, CYP19A1, CYP1A1, CYP1A2, CYP1B1, CYP2B6, CYP3A4, DCAF5, DECR1, DGAT2, DIO1, DPP4, DRD1, DRD2, DRD4, DRD5, DUOX2, E2F1, E2F2, ECE1, ECI1, EGF, EGFR, EHHADH, EIF6, ELK1, ERBB2, ERBB3, ESR1, ESR2, F10, F3, F7, FASN, FOS, FOSL2, G6PD, GABRA1, GABRA2, GABRA3, GABRA5, GJA1, GOT1, GRIA2, GSK3B, GSR, GSTM1, GSTM2, GSTP1, HADHB, HAS2, HIF1A, HK2, HMGCR, HMOX1, HSD3B1, HSD3B2, HSF1, HSP90AB1, HSPA5, HSPB1, HTR2A, HTR2C, HTR3A, ICAM1, IFNG, IGF2, IGFBP3, IKBKB, IL10, IL1A, IL1B, IL2, IL4, IL6, INSR, IRF1, JUN, KCNH2, KCNMA1, KDR, KLF7, LBP, LDLR, LTA4H, MAOA, MAOB, MAP2, MAPK1, MAPK10, MAPK14, MAPK3, MAPK8, MGAM, MMP1, MMP10, MMP2, MMP3, MMP9, MPO, MT-ND6, MTTP, MYC, NCF1, NCOA1, NCOA2, NFE2L2, NFKBIA, NKX3-1, NOS2, NOS3, NOX1, NOX3, NPEPPS, NQO1, NR1I2, NR1I3, NR3C2, ODC1, OLR1, OPRD1, OPRM1, PARP1, PCOLCE, PDE10A, PDE3A, PGR, PIK3CG, PIM1, PKIA, PLAT, PLAU, PLB1, PON1, POR, PPARA, PPARD, PPARG, PPP3CA, PRKCA, PRKCB, PRSS1, PSMD3, PTEN, PTGER3, PTGS1, PTGS2, PTPN1, PYGM, RAF1, RASA1, RASSF1, RB1, RELA, RUNX1T1, RUNX2, RXRA, RXRB, SCN5A, SELE, SERPINE1, SIRT1, SLC2A4, SLC6A2, SLC6A3, SLC6A4, SLPI, SOAT1, SOAT2, SOD1, SPP1, SREBF1, STAT1, STAT3, SULT1E1, TGFB1, THBD, TNF, TOP1, TOP2A, TP53, UGT1A1, VCAM1, VEGFA, XDH

Column: medi-103-e40529-s003.xlsx-GeneCardS_1-Gene_Symbol; medi-103-e40529-s003.xlsx-GeneCardS_2-Gene_Symbol
Genes (247): ACE, ACTL8, ADRA1D, AIP, AKT1, ALB, ALCAM, ANGPT1, ANGPT2, ANOS1, AOPEP, APOB, AR, ARG1, ARG2, ARX, ATM, ATRX, ATXN1, BGLAP, BLVRB, BMP2, BMP4, BMP6, BRAF, BRCA1, BRCA2, C11orf65, CACNA1A, CACNA1H, CALCA, CBLL2, CCDC141, CD36, CDH1, CDH23, CELA2A, CFTR, CGA, CHD7, CHEK2, CHMP5, CMKLR1, CNNM3, COQ2, CRP, CTNNB1, CXCL8, CYP2C19, CYP2C9, CYP2D6, CYP3A4, DBH, DCAF8L1, DCC, DDX53, DRD1, DRD2, DRD4, DUSP6, EDN1, EDN2, EDNRA, EDNRB, EGFR, ELAC2, ELN, ENG, EPHB2, EPO, ESM1, ESR2, F13B, FBN1, FEZF1, FGF17, FGF2, FGF21, FGF8, FGFR1, FLRT3, FMR1, FSHR, FSTL1, GBA1, GFAP, GGTLC1, GH1, GHRL, GJA1, GLI2, GNAI2, GNAS, GNB3, GNRH1, GNRHR, GUCY1B1, H2AP, HEPH, HESX1, HFE, HMGCR, HNF1B, HOXB13, HS6ST1, HTR1A, HTR2C, HTT, ICAM1, IGF1, IGFBP3, IGSF21, IL17RD, IL18, IL6, IMPA1, INS, INSL3, KCNJ11, KCNJ8, KCNMA1, KISS1, KISS1R, KLF6, KLK1, KLK3, KNG1, LCN2, LMNB1, LPA, LPXN, LRP1B, LRRC74B, LRSAM1, MAD1L1, MAGEB18, MAOA, MAOB, MCFD2, MEN1, MPZ, MSH6, MSMB, MSR1, MTHFR, MXI1, NBN, NDNF, NGF, NOS1, NOS2, NOS3, NPY, NR3C1, NR3C2, NSMF, NUCB2, OXT, PARK7, PCSK9, PDE10A, PDE11A, PDE1B, PDE2A, PDE3A, PDE3B, PDE4A, PDE4B, PDE4D, PDE5A, PDK1, PDK4, PEPD, PGR, PHACTR2, PI4KA, PIGA, PIK3CA, PNPLA6, POLK, POMC, PON1, POU1F1, POU5F1B, PRL, PROK2, PROKR2, PTEN, PTGFRN, RAD51D, RHOA, RMDN2, RNASEL, SELE, SELP, SEMA3A, SERPINA3, SERPINE1, SERPINF1, SGCB, SHBG, SHH, SIM1, SLC25A36, SMKR1, SMR3A, SMR3B, SNCA, SOD1, SOX10, SPRY4, SRA1, SRD5A1, SRD5A2, SST, STAC, SYTL5, TAC1, TAC3, TACR3, TGFB1, TH, THBS4, TLR9, TMEM178A, TNF, TP53, TPM1, TSN, TTC7A, TTR, TUG1, USP48, USP8, VEGFA, VIP, VWF, WDFY3, WDR11, XDH, XK, XRCC1, XRCC3, ZACN, ZC4H2, ZFHX3, ZNF608

Column: medi-103-e40529-s003.xlsx-OMIM_Gene_Map-Unnamed_5
Genes (39): ABCA3, ACTA2, BOLA3, BSND, CACNA1D, CAMTA1, CHRNA3, CSF2RA, CSF2RB, DBR1, DRD4, ECE1, FADD, GCSH, GEMIN5, IBA57, ISCA1, ISCA2, ITM2B, LETM1, MYO1H, NFASC, NFU1, OTX2, PMPCB, PRDM13, RNF220, RRM2B, SFTPB, SFTPC, SLC19A3, SLC25A19, SNAPC4, TBX2, TPK1, TUBB6, VIPAS39, VPS33B, XRCC4

Column: medi-103-e40529-s003.xlsx-OMIM-Gene_Symbol
Genes (313): ABCA3, ACADL, ACTA2, ACTB, ADA, ADA2, ADORA1, AFG3L2, ALDOB, ALMS1, ALS2, AMFR, ANK2, ANOS1, AP5Z1, APLN, APOE, APP, AQP1, AR, ATM, ATN1, ATP13A2, ATP2A2, ATP6AP2, ATXN1, ATXN7, AVPR2, BAG3, BBC3, BBS2, BID, BNIP3, BOLA3, BRCA1, BRCA2, BSND, C3, CABP4, CACNA1A, CACNA1C, CACNA1D, CACNA2D4, CAMLG, CAMTA1, CCNF, CEL, CEP290, CERS2, CFH, CFTR, CHMP2B, CHRNA3, CLDN10, CLIC5, COCH, COL6A1, CRYM, CSF2RA, CSF2RB, CTLA4, CTNNA1, CTSA, CTSF, CUBN, CYBB, DARS2, DBR1, DDAH1, DDOST, DIABLO, DICER1, DISC1, DKC1, DNAH5, DNM1L, DRD4, DSP, DYNC1H1, ECE1, EHHADH, ELF2, EPHB4, ERLIN2, ERN1, ESPN, FADD, FAH, FARS2, FERMT3, FGF13, FHL1, FIG4, FLNC, FLT1, FMR1, FOXL2, FOXP3, FXN, G6PC3, G6PD, GARS1, GBA1, GBE1, GCLC, GCSH, GDF11, GEMIN5, GMPPB, GNB5, GOLPH3, GPT2, GRID2, GRN, GRXCR1, HADHB, HCN4, HDAC6, HIF1A, HNF1A, HPSE2, HSD17B10, HTRA2, HTT, IARS1, IBA57, IFNG, IKBKG, IL13RA2, IL3, INS, INSR, IREB2, ISCA1, ISCA2, ITGB2, ITGB3, ITM2B, KARS1, KCNH2, KCNJ11, KCNK2, KCNMA1, KCNQ1, KCNV2, KIF5A, KIF6, KL, KMT2A, LARS2, LATS1, LATS2, LDB3, LEP, LEPR, LETM1, LIG3, LRP1, LRRK1, LRRK2, LZTFL1, MAD1L1, MAFB, MAGEL2, MAGI2, MAP3K14, MAPT, MBNL1, MC4R, MECP2, MEOX2, MFN2, MFRP, MMUT, MPZ, MT-ATP6, MT-ND5, MTRFR, MYH11, MYH7, MYO1H, MYO7A, NDUFAF1, NDUFAF7, NFASC, NFU1, NGLY1, NKX2-1, NMNAT1, NOP10, NOS1, NOS2, NR0B1, NR4A2, OAS1, OCRL, OFD1, ORAI1, OTX2, OXR1, PANX1, PAX3, PAX6, PDE1C, PHEX, PHOX2B, PINK1, PITRM1, PJVK, PKHD1, PMPCB, PNPT1, POLG, POLR3B, POLR3K, POT1, PPARG, PPARGC1A, PPARGC1B, PPIA, PPP2R5D, PQBP1, PRDM13, PRDM16, PRKN, PRNP, PROM1, PSEN1, PTPRQ, PTRHD1, PVALB, QKI, RAB5B, RAD18, RAF1, RBCK1, RET, RHO, RHOA, RNASEH1, RNF220, ROCK1, RRM2B, RYR2, SACS, SAMD9L, SBDS, SCN4A, SCN5A, SCN9A, SERPING1, SFRP5, SFTPB, SFTPC, SHANK3, SIGMAR1, SLC12A2, SLC19A2, SLC19A3, SLC25A15, SLC25A19, SLC26A4, SLC2A1, SLC37A4, SLX4, SNAPC4, SNCA, SOD1, SOX10, SPAST, SPG21, SPG7, ST3GAL5, STIM1, STN1, STUB1, TARDBP, TBX2, TEX28, TFAM, THRB, TLR2, TNFSF12, TNNI3, TNNI3K, TNNT2, TOR1A, TP53, TPK1, TPP1, TRMU, TTN, TTR, TUBB6, TWNK, TXNRD2, UCP2, UGT1A9, USH1C, VHL, VIPAS39, VPS16, VPS33B, VPS41, WARS2, WAS, WDR35, WFS1, WHRN, XRCC1, XRCC4, ZNF217, ZNF532

Column: medi-103-e40529-s003.xlsx-TTD_1-Target
Genes (10): ADRA1D, ADRA2A, KCNMB4, MC1R, MC4R, OXTR, PDE5A, PTGER2, SERPING1, TBXA2R

Column: medi-103-e40529-s003.xlsx-TTD_2-Gene_Symbol
Genes (9): ADRA1D, ADRA2A, MC1R, MC4R, OXTR, PDE5A, PTGER2, SERPING1, TBXA2R

Column: medi-103-e40529-s003.xlsx-DrugBank_1-gene; medi-103-e40529-s003.xlsx-DrugBank_2-Gene_Symbol
Genes (35): ABCB1, ABCC10, ABCC4, ABCC5, ABCG2, ALB, CD274, CYP2C19, CYP2C8, CYP2C9, CYP2D6, CYP2E1, CYP3A4, CYP3A5, CYP3A7, HPGD, HTR1A, HTR1B, HTR2C, ODC1, ORM1, PDE11A, PDE5A, PDE6G, PDE6H, PTGDR2, PTGER1, PTGER2, PTGER3, PTGER4, SLC22A6, SLCO1B1, SLCO2A1, SLCO2B1, SLCO3A1

Column: medi-103-e40529-s003.xlsx-Disgenet_1-Gene; medi-103-e40529-s003.xlsx-Disgenet_2-Gene_Symbol
Genes (241): ABCC4, ABCD1, ACCS, ACE, ACHE, ACOXL, ACSS2, ACTB, ADIPOQ, ADRA1A, ADRB3, AGER, AGT, AHSG, AIP, AKT1, ALB, ALCAM, ALDH7A1, AMBP, ANGPT1, ANGPT2, ANOS1, AR, ARG1, ARG2, ATM, ATXN8, BAD, BAX, BCL2, BCL2L1, BDNF, BGLAP, BMP2, CACNA1G, CAMP, CASP1, CASP3, CCHCR1, CCND1, CCND2, CD37, CD40, CDH13, CDH23, CDH5, CES2, CFL1, CFTR, CHD7, CIT, CLOCK, CNR1, COA8, COMP, COQ2, CRP, CXCL12, CXCR3, CYP19A1, DDAH1, DDAH2, DDIT4, DECR1, DKK2, DKK3, DRD2, DRD4, DUSP6, DYNLL1, EBPL, EDN1, EDNRA, EGF, ELK3, ENG, ENO2, EPO, ESM1, FABP4, FGF17, FGF2, FGF8, FGFR1, FLNA, FMR1, FSHR, GABPA, GH1, GJA1, GNB3, GNRH1, GNRHR, GPR101, GPT, GRAMD1B, GRIN3A, GRK2, GUCY1A1, GUCY1B1, HAMP, HDAC3, HEXB, HFE, HJV, HMGCS2, HS6ST1, IGF1, IGFBP3, IL27, IL6, IL7R, ILK, IRF4, IRF8, KCNMA1, KDR, KISS1, KISS1R, KLK1, KLK3, KRT7, LBP, LEP, LIMK1, LIMK2, LMNB1, LOX, LPL, MAPK8, MARCHF8, MATN2, MBP, MBTPS1, MCAM, MCHR2, MEN1, MLXIP, MSC, MSTN, MT-CO2, MTHFR, MYD88, MYLIP, MYOCD, NECTIN1, NEUROD1, NF2, NFE2L2, NGF, NOS1, NOS2, NOS3, NPR1, NSMF, NT5C1A, NT5C2, NUS1, OCA2, OPRPN, OXTR, P2RY1, P2RY2, PAEP, PCSK9, PCYT1A, PDE3A, PDE5A, PDGFB, PEA15, PIK3CA, PIK3CB, PIK3CD, PIK3CG, PITX3, PLA2G15, PNPLA2, POMC, PON1, PRKG1, PRL, PROK2, PROKR2, PSMB9, PTAFR, PTGFRN, PTK2B, PTX3, RAC1, REG1A, ROCK1, ROCK2, ROS1, S100A1, S100A8, S1PR2, SACS, SCLY, SDC1, SELENBP1, SERPINF1, SHBG, SHH, SIM1, SIRT1, SLC2A1, SLC40A1, SLC5A12, SLC5A2, SMARCB1, SMR3A, SOAT1, SP140, SPRY4, SRC, SUFU, TAC3, TACR3, TAL1, TBPL1, TERT, TFR2, TGFB1, THPO, TLR4, TNF, TNNI3, TP63, TRPM8, TTC7A, TTR, TWIST2, TYRP1, VEGFA, VHL, VIP, VPS51, VWF, WASF2, WDR11

Column: medi-103-e40529-s003.xlsx-Intersection_targets-Gene_Symbol
Genes (73): ABCG2, ACHE, ADIPOQ, ADRA1A, ADRA1D, AKT1, ALB, APOB, AR, BAD, BAX, BCL2, BCL2L1, CASP3, CCND1, CHEK2, CRP, CTNNB1, CXCL8, CYP19A1, CYP3A4, DECR1, DRD1, DRD2, DRD4, ECE1, EGF, EGFR, EHHADH, ESR2, G6PD, GJA1, HADHB, HIF1A, HMGCR, HTR2C, ICAM1, IFNG, IGFBP3, IL6, INSR, KCNH2, KCNMA1, KDR, LBP, MAOA, MAOB, MAPK8, NFE2L2, NOS2, NOS3, NR3C2, ODC1, PDE10A, PDE3A, PGR, PIK3CG, PON1, PPARG, PTEN, PTGER3, RAF1, SCN5A, SELE, SERPINE1, SIRT1, SOAT1, SOD1, TGFB1, TNF, TP53, VEGFA, XDH

Column: medi-103-e40529-s005.xlsx-Sheet1-shared_name; medi-103-e40529-s005.xlsx-Sheet1-name; medi-103-e40529-s007.xlsx-summary_sheet-name; medi-103-e40529-s007.xlsx-summary_sheet-shared_name
Genes (73): ABCG2, ACHE, ADIPOQ, ADRA1A, ADRA1D, AKT1, ALB, APOB, AR, BAD, BAX, BCL2, BCL2L1, CASP3, CCND1, CHEK2, COL18A1, CRP, CTNNB1, CXCL8, CYP19A1, CYP3A4, DECR1, DRD1, DRD2, DRD4, ECE1, EGF, EGFR, EHHADH, ESR2, G6PD, GJA1, HADHB, HIF1A, HMGCR, HTR2C, ICAM1, IFNG, IGFBP3, IL6, INSR, KCNH2, KCNMA1, KDR, LBP, MAOA, MAOB, MAPK8, NFE2L2, NOS2, NOS3, NR3C2, ODC1, PDE10A, PDE3A, PGR, PIK3CG, PON1, PPARG, PTEN, PTGER3, RAF1, SCN5A, SELE, SERPINE1, SIRT1, SOAT1, SOD1, TGFB1, TNF, TP53, XDH

Column: medi-103-e40529-s007.xlsx-core_target-name; medi-103-e40529-s007.xlsx-core_target-shared_name; medi-103-e40529-s007.xlsx-C_0_007600630539495718-name; medi-103-e40529-s007.xlsx-C_0_007600630539495718-shared_name; medi-103-e40529-s007.xlsx-D_22_21917808219178-name; and 1 more
Genes (18): AKT1, ALB, BCL2, CASP3, CTNNB1, CYP3A4, EGFR, ESR2, HIF1A, HMGCR, IL6, NOS2, NOS3, PPARG, PTEN, TGFB1, TNF, TP53

Column: medi-103-e40529-s007.xlsx-B_64_90410958904106-name; medi-103-e40529-s007.xlsx-B_64_90410958904106-shared_name
Genes (24): AKT1, ALB, BCL2, CASP3, CTNNB1, CYP3A4, DRD2, EGFR, EHHADH, ESR2, GJA1, HADHB, HIF1A, HMGCR, IL6, MAOA, MAOB, NOS2, NOS3, PPARG, PTEN, TGFB1, TNF, TP53
